Paper: PMC6697314
Source: Rummagene, which extracts columns of genes from supplementary tables. Genes are given as human symbols even where the study used another organism, and not in the table's order.

Column: pone.0221371.s010.xlsx-ALL_RESULTS-Unnamed_1
Caption: predicted to target both XIST and at least one of 124 unique DMX genes (**S3 Table**)  miRNA binding prediction to DMX genes and XIST.(XLSX)  Click here for additional data file
Genes (121): ZNF782, EPM2AIP1, ANKS3, PTCH2, SFI1, CWC25, MYH7B, ZNF785, LRRC39, CENPT, SH2B1, TAS2R10, ZNF780B, GRIPAP1, HSF4, MTX3, SGSM2, ZMAT1, ALPK1, EWSR1, ZNF546, MYH3, NIPSNAP3B, AGAP6, TSC1, B3GAT2, LUC7L, PAN2, ANKRD10, OR10AD1, SPDYE6, CDK5RAP3, TBC1D3, MZF1, FAM186A, EZH1, SLTM, KDM6A, FAM193B, LTB4R2, TAS2R4, NFAT5, ACIN1, ZNF445, NFKBID, OSBPL7, CCDC57, SNRNP70, MSH5, NKTR, UBQLNL, NICN1, INO80D, ING5, ZFC3H1, INTS3, MDM4, MAPK8IP3, PABPC1L, SRGAP3, ATG16L2, PRICKLE4, NXF1, KCNAB3, SLC25A27, NR2C2, LRRC37A, SMG1, NBPF9, CCNL1, CCDC154, SPDYE1, GPR75, MCM9, SRRM5, CLEC12B, SPDYE5, CREBZF, LONRF2, CACNA1F, ADAT2, MYSM1, PARP15, AGAP4, TBC1D3B, TRPV1, CEMP1, MYO15B, PARP6, PCGF3, TAF1C, LENG8, ZNF182, BCLAF3, TTN, LPIN3, AGAP5, CELF6, ZNF700, PHC1, DNAJC27, COL27A1, PRPF39, KCTD7, BTAF1, ADAMTS13, ZSCAN29, GNRHR, SPIN3, ZNF449, ZNF589, TEP1, RBM25, ZBTB40, RGPD6, ZXDC, YJEFN3, BRD10, CEP290, LCAT, RBM44

Column: pone.0221371.s011.xlsx-T_Test_Results-S4_Table_Results_from_Students_T-Test_of_DMX_gene_expression_between_male_and_female_LUAD
Caption: suggesting a potential sex-specific mechanism of XIST-mediated gene regulation in lung tumours (Fig 2D, **S4 Table**)  Results from Students T-Test of DMX gene expression between male and female LUAD.(XLSX)  Click here for additional data file
Genes (115): PAN2, ING5, COL27A1, ZNF782, CWC25, BRD10, CCDC57, HSF4, SPIN3, ZNF589, CREBZF, NFAT5, ANKRD10, LENG8, AGAP6, SNRNP70, CCNL1, LTB4R2, ADAT2, SPDYE1, NBPF9, PCGF3, RBM44, OSBPL7, PTCH2, MAPK8IP3, GNRHR, TEP1, NR2C2, NFKBID, LRRC39, SRGAP3, RGPD6, PRPF39, ZSCAN29, INTS3, B3GAT2, TRPV1, RBM25, BCLAF3, ZMAT1, ZXDC, KDM6A, TBC1D3, SLC25A27, TAF1C, CACNA1F, LUC7L, ADAMTS13, CENPT, PRICKLE4, MZF1, SPDYE5, TBC1D3B, SLTM, FAM186A, NXF1, CLEC12B, MCM9, INO80D, GPR75, UBQLNL, TAS2R4, PABPC1L, CDK5RAP3, NIPSNAP3B, AGAP5, PARP15, MSH5, SH2B1, OR10AD1, EZH1, ZNF700, SMG1, NKTR, KCNAB3, FAM193B, SRRM5, ZBTB40, MYO15B, NICN1, CCDC154, EWSR1, MYSM1, LRRC37A, KCTD7, ZFC3H1, TTN, ZNF546, ZNF449, BTAF1, DNAJC27, ATG16L2, LPIN3, PARP6, PHC1, MTX3, SPDYE6, ZNF182, AGAP4, LONRF2, CEMP1, ACIN1, SGSM2, ZNF785, ANKS3, GRIPAP1, MDM4, MYH7B, LCAT, ZNF780B, SFI1, ZNF445, EPM2AIP1, TSC1
